Paper: PMC8023992
Source: Rummagene, which extracts columns of genes from supplementary tables. Genes are given as human symbols even where the study used another organism, and not in the table's order.

Column: keaa589_supplementary_data.docx-0-Gene
Caption: detection limit (>40 cycles) was set at −25. Primer sequences can be found in **Supplementary Table S1**  Click here for additional data file
Genes (9): CCL2 GAPDH IL10 IL6 MMP3 MMP9 S100A9 SOCS1 SOCS3
